Paper: PMC7513505
Gene lists read by software from the paper's tables and supplementary files (Rummagene). Names were converted to human gene symbols, whatever the organism studied; row order is not kept.

Column: 12864_2020_7048_MOESM3_ESM.xlsx-Sheet1-Unnamed_0; 12864_2020_7048_MOESM3_ESM.xlsx-gene_expression_matrix-Unnamed_1; 12864_2020_7048_MOESM3_ESM.xlsx-Sheet3-Unnamed_0; 12864_2020_7048_MOESM3_ESM.xlsx-Sheet2-gene
Caption: used to reconstruct a reference transcriptome using obtained RNA-seq reads. This reference transcriptome contained **3**  Additional file 3. Differentially expressed genes between muscle tissues of sheep fed HFLP and LFHP diets
Genes (198): ABCA9 ABTB1 ACACA ACHE ACSM3 ADAR ADARB1 AKAP9 ALPK2 ANK2 ANKRD10 AP5Z1 APBB2 ARF6 ARIH2 ARRDC2 ART3 ATL3 BAZ2B BCL2L11 BIN1 BIRC6 BNIP2 BRD3 C2CD5 CA3 CCDC149 CCNL1 CFLAR CHTOP CIDEA CLCN7 CNNM3 COG4 CPSF1 CREM CSPP1 CUL7 DDC DGKA DHDH DIP2A DMPK DOCK1 DOCK9 DOT1L DZIP1L EBF4 EBP EIF2D EIF3A EMP3 ERCC2 ERCC5 EXOC3 FBN2 FBRS FBXL6 FBXL8 FGF11 FIBP FKBP5 FOCAD FOXO1 G2E3 GBP6 GIT2 GMPPA GPN2 GRHL1 HACL2 HEMK1 HSF4 HTT IRAG1 IRAG2 KALRN KAT2A KCNG2 KIAA2012 KLF11 KLRC1 KMT2B KMT2E KSR1 LAYN LDB3 LDLRAD3 LRIG1 LSM11 MACF1 MAPK11 MAPT MAST2 MATR3 MAX MBTD1 MCF2L MCTP1 MPPE1 MRPS33 MTBP MTOR MYLK3 MYOZ3 NISCH NLRC5 NPNT NR1D1 NR4A1 NR4A2 NR6A1 NRAP NTMT2 NUCKS1 NUP88 PACS1 PAN3 PARP3 PATL1 PBX2 PDE4C PDK4 PDXK PDZD2 PER2 PEX26 PHF1 PHKG2 PIAS2 PICK1 PIDD1 PIGZ PITX3 PKN1 PLCB3 PLCG1 PNISR PNKP PODXL POLR3F PPP5C PPP6R2 PTK2 PTPRK PTPRM QKI RASA3 REEP2 RFLNB RGMA RGS14 RNF14 RNF44 RNH1 ROCK1 RSPH14 SCAP SCARF1 SELENON SETD5 SLMAP SMG5 SMG6 SNAI3 SP140 SPEG SPSB3 SQSTM1 SRSF5 SUGP2 SYNE1 SYNPO TAP1 TBCE TCF7 TET1 THRSP TLCD2 TLE4 TLN1 TOP3A TOX4 TRAF1 TRAF2 TRAF7 TRRAP TUBGCP6 UTP20 VGLL2 WDR90 WNK1 XIRP1 XRN1 YLPM1 ZBTB47 ZMAT3 ZNF207
